Paper: PMC11326359
Source: Rummagene, which extracts columns of genes from supplementary tables. Genes are given as human symbols even where the study used another organism, and not in the table's order.

Column: media-1.xlsx-ST2-Supplementary_Table_2_Colocalization_of_UKB-PPP_Proteins_with_T1D
Genes (1310): AAMDC, AARSD1, ABHD14B, ABO, ACADSB, ACAN, ACE, ACHE, ACOT13, ACP5, ACP6, ACRV1, ACTA2, ACVRL1, ACY1, ACY3, ADA, ADA2, ADAM15, ADAM22, ADAM23, ADAM8, ADAM9, ADAMTS13, ADAMTS15, ADAMTS16, ADAMTS8, ADAMTSL2, ADAMTSL4, ADGRB3, ADGRD1, ADGRE1, ADGRE2, ADGRE5, ADGRF5, ADGRG1, ADGRG2, ADM, AFM, AFP, AGER, AGR2, AGRN, AGRP, AGXT, AHSP, AKR1C4, AKT2, ALCAM, ALPI, ALPP, AMBP, AMIGO2, AMN, AMY2A, AMY2B, ANG, ANGPT1, ANGPT2, ANGPTL7, ANKRD54, ANPEP, ANXA5, AOC3, APCS, APEX1, APOBR, APOF, APOL1, APOM, APP, APRT, AREG, ARG1, ARG2, ARHGEF10, ARSB, ART3, ART5, ASAH1, ASAH2, ASGR1, ASGR2, ASPN, ATOX1, ATRAID, AXL, B2M, B3GNT7, B4GALT1, BACC1, BCAM, BCAN, BCHE, BCL2L15, BDNF, BGLAP, BIN2, BLMH, BMP10, BMP4, BMP6, BMPER, BOC, BPIFA2, BPIFB1, BPIFB2, BRDT, BRSK2, BSG, BST1, BST2, BTC, BTN2A1, BTN3A2, C1QA, C1QL2, C1QTNF1, C1QTNF5, C1QTNF6, C1QTNF9, C1orf116, C4BPB, C6orf58, C9orf40, CA11, CA12, CA4, CA6, CA9, CABP2, CALCOCO1, CALCOCO2, CAMKK1, CASP3, CASP7, CASP8, CBLIF, CBLN4, CBS, CCDC50, CCDC80, CCER2, CCL11, CCL13, CCL15, CCL17, CCL19, CCL2, CCL20, CCL21, CCL22, CCL24, CCL25, CCL26, CCL27, CCL28, CCL3, CCL4, CCL8, CCN1, CCN2, CCN3, CCN4, CCS, CD101, CD109, CD14, CD160, CD163, CD164L2, CD1C, CD200, CD200R1, CD207, CD209, CD22, CD226, CD244, CD27, CD274, CD276, CD28, CD300A, CD300C, CD300E, CD300LF, CD300LG, CD302, CD33, CD34, CD36, CD38, CD4, CD40, CD40LG, CD46, CD48, CD5, CD55, CD58, CD59, CD5L, CD6, CD63, CD69, CD7, CD72, CD74, CD79B, CD80, CD83, CD84, CD86, CD8A, CD93, CDA, CDC27, CDCP1, CDH1, CDH15, CDH17, CDH3, CDH5, CDH6, CDHR5, CDKN1A, CDKN2D, CDON, CDSN, CEACAM1, CEACAM16, CEACAM20, CEACAM21, CEACAM5, CEACAM6, CEACAM8, CEBPB, CELA2A, CELA3A, CEP43, CERT1, CES2, CETN2, CETN3, CFC1, CFH, CFHR2, CFHR4, CFHR5, CFP, CGA, CGB3, CGREF1, CHAD, CHCHD10, CHGB, CHL1, CHMP6, CHRDL1, CHRDL2, CIRBP, CKAP4, CLC, CLEC10A, CLEC11A, CLEC12A, CLEC14A, CLEC1A, CLEC1B, CLEC3B, CLEC4A, CLEC4C, CLEC4D, CLEC4G, CLEC4M, CLEC5A, CLEC6A, CLEC7A, CLMP, CLPS, CLSTN2, CLSTN3, CLUL1, CNDP1, CNP, CNTN1, CNTN2, CNTN3, CNTN4, CNTN5, CNTNAP2, COCH, COL15A1, COL18A1, COL1A1, COL24A1, COL28A1, COL2A1, COL4A1, COL5A1, COL6A3, COL9A1, COLEC12, COMMD1, COMP, COQ7, CORO1A, CPA1, CPA2, CPA4, CPB1, CPE, CPM, CPOX, CPVL, CPXM1, CR1, CR2, CRACR2A, CRH, CRHBP, CRIM1, CRIP2, CRIPTO, CRISP2, CRISP3, CRLF1, CRNN, CRTAM, CRYBB2, CRYGD, CRYM, CSF1R, CSF2, CSF2RA, CSF2RB, CSF3, CSF3R, CSPG4, CST1, CST3, CST5, CST6, CST7, CSTB, CTBS, CTF1, CTHRC1, CTRB1, CTRC, CTRL, CTSC, CTSD, CTSE, CTSF, CTSH, CTSL, CTSO, CTSS, CTSV, CTSZ, CUZD1, CX3CL1, CXADR, CXCL1, CXCL10, CXCL11, CXCL12, CXCL13, CXCL16, CXCL17, CXCL5, CXCL6, CXCL9, CYTL1, DAAM1, DAG1, DAPK2, DARS1, DBH, DCBLD2, DDAH1, DDC, DDR1, DEFA1, DEFB103A, DIPK2B, DKK3, DKK4, DKKL1, DLK1, DLL1, DLL4, DMP1, DNAJA4, DNAJC21, DNER, DNM3, DNMBP, DPEP1, DPEP2, DPP10, DPP4, DPP6, DPY30, DRAXIN, DSC2, DSCAM, DSG2, DSG3, DSG4, DTD1, DTX3, DTYMK, DUT, DYNLT1, EBAG9, ECE1, EDA2R, EDAR, EDF1, EDIL3, EFEMP1, EFNA4, EFNB2, EGF, EGFL7, EGFLAM, EGFR, EGLN1, EHBP1, EIF4B, EIF4E, ELAC1, ELN, ENDOU, ENG, ENO2, ENO3, ENPP2, ENPP5, ENPP6, ENPP7, ENTPD2, ENTPD6, EPCAM, EPHA2, EPHA4, EPHB4, EPHB6, EPO, EPPK1, ERBB2, ERBB3, ERBB4, ERMAP, ERN1, ERP44, ESAM, ESM1, EZR, F10, F11, F11R, F13B, F2R, F3, FABP2, FABP6, FABP9, FADD, FAM13A, FAM171B, FAM20A, FAM3B, FAM3C, FAM3D, FAP, FAS, FASLG, FCAMR, FCAR, FCER2, FCGR2A, FCGR2B, FCGR3B, FCN1, FCN2, FCRL1, FCRL2, FCRL3, FCRL5, FCRL6, FCRLB, FGA, FGF19, FGF2, FGF21, FGF23, FGFBP1, FGFBP2, FGFBP3, FGFR2, FGFR4, FGL1, FKBP1B, FKBP4, FKBP5, FLRT2, FLT1, FLT3, FLT3LG, FLT4, FNDC1, FOLR1, FOLR2, FOXO1, FRZB, FSTL1, FSTL3, FUT1, FUT8, FXN, FYB1, GABARAP, GADD45GIP1, GAL, GALNT10, GALNT3, GALNT5, GAS6, GASK1A, GATD3, GBP1, GCHFR, GCNT1, GDF2, GDNF, GFAP, GFRA1, GFRA2, GFRA3, GFRAL, GGH, GGT5, GHRL, GIP, GKN1, GLB1, GLRX5, GM2A, GNAS, GNLY, GNPDA1, GOLM2, GP1BA, GP1BB, GP2, GP5, GP6, GPA33, GPC1, GPHA2, GPIHBP1, GPNMB, GRIK2, GRN, GRP, GSN, GUCA2A, GZMA, GZMB, GZMH, HARS1, HAVCR1, HAVCR2, HBEGF, HBZ, HCLS1, HDDC2, HEG1, HEPACAM2, HEPH, HEXIM1, HGF, HJV, HLA-A, HLA-DRA, HLA-E, HMCN2, HMOX1, HNRNPUL1, HPSE, HRC, HS6ST1, HSBP1, HSD11B1, HSD17B14, HSPG2, HYAL1, HYOU1, ICA1, ICAM1, ICAM2, ICAM3, ICAM4, ICAM5, ICOSLG, IDS, IFI30, IFIT3, IFNAR1, IFNGR1, IFNGR2, IFNL1, IFNLR1, IGDCC4, IGF1R, IGF2R, IGFBP4, IGFBP6, IGFBP7, IGFBPL1, IGSF21, IGSF3, IGSF8, IL10, IL10RB, IL11, IL12A, IL12B, IL12RB1, IL15, IL15RA, IL17D, IL17RA, IL17RB, IL18, IL18BP, IL18R1, IL19, IL1R1, IL1R2, IL1RAP, IL1RN, IL20RA, IL22, IL22RA1, IL2RA, IL2RG, IL33R, IL3RA, IL4R, IL5RA, IL6R, IL6ST, IL7R, INHBB, INHBC, INPP1, INSL4, INSL5, INSR, IRAG2, ISLR2, ITGA11, ITGA5, ITGA6, ITGAL, ITGAM, ITGAV, ITGB1, ITGB1BP2, ITGB2, ITGB5, ITGB6, ITGB7, ITIH1, ITIH3, ITIH5, JAM2, JCHAIN, KAZALD1, KDR, KEL, KIF1C, KIF22, KIR2DL2, KIR2DL3, KIR2DS4, KIRREL2, KIT, KITLG, KLB, KLK1, KLK10, KLK11, KLK13, KLK14, KLK15, KLK6, KLK8, KLRB1, KLRD1, KLRF1, KLRK1, KRT18, KRT19, KRT5, KYAT1, L1CAM, L3HYPDH, LACRT, LAG3, LAIR1, LAIR2, LAMB1, LAMP1, LAMP3, LAT, LAYN, LBP, LBR, LCAT, LCN2, LDLR, LDLRAP1, LECT2, LEFTY2, LEPR, LGALS1, LGALS3, LGALS3BP, LGALS4, LGALS8, LGALS9, LGMN, LHB, LIFR, LILRA2, LILRA3, LILRA5, LILRA6, LILRB1, LILRB2, LILRB4, LILRB5, LIPF, LMNB2, LONP1, LPL, LPO, LRIG1, LRIG3, LRP1, LRP11, LRPAP1, LRRC25, LRRC37A2, LRRN1, LRTM2, LSP1, LTA, LTB, LTBP2, LTBP3, LTBR, LY6D, LY75, LY9, LY96, LYPD3, LYPD8, LYVE1, LYZL2, LZTFL1, M6PR, MAMDC2, MAMDC4, MAN1A2, MANSC1, MAP2, MAP2K6, MAPKAPK2, MARCO, MATN2, MATN3, MAX, MB, MBL2, MCAM, MCEMP1, MDGA1, MDK, MECR, MEGF10, MEGF11, MEGF9, MELTF, MEP1A, MEPE, MERTK, MET, METAP1D, METAP2, MFAP4, MFAP5, MIA, MIF, MILR1, MINDY1, MINK1, MITD1, MLN, MMP1, MMP10, MMP12, MMP7, MMP8, MMP9, MOCS2, MPO, MRC1, MSLN, MSMB, MSR1, MST1, MTDH, MTHFSD, MTIF3, MTSS2, MUC13, MUC16, MUC2, MYH9, MYOC, MYOM3, MZB1, NAGPA, NAP1L4, NARS1, NBL1, NBN, NCAM1, NCAM2, NCF2, NCR1, NCR3LG1, NCS1, NDUFB7, NECTIN1, NECTIN2, NECTIN4, NEFL, NELL1, NELL2, NFASC, NFE2, NFU1, NHERF1, NHERF2, NHLRC3, NID1, NID2, NME3, NOS3, NOTCH1, NOTCH2, NOTCH3, NPC2, NPDC1, NPTX1, NPTX2, NPTXR, NPY, NRCAM, NRP1, NRP2, NSFL1C, NT5C, NT5C3A, NT5E, NTRK2, NTRK3, NUCB2, NUDT5, NXPH3, OBP2B, OGN, OLFM4, OLR1, OMD, OMG, OMP, OPTC, OSCAR, OSM, OSMR, OXCT1, OXT, PAFAH2, PAG1, PAK4, PAPPA, PARK7, PAXX, PCBD1, PCDH1, PCDH12, PCDH17, PCDH9, PCSK9, PDAP1, PDCD1, PDCD1LG2, PDCD5, PDCD6, PDGFA, PDGFB, PDGFRA, PDGFRB, PDZD2, PDZK1, PEAR1, PECAM1, PENK, PF4, PFKFB2, PGA4, PGD, PGF, PGLYRP1, PGR, PI16, PIBF1, PIGR, PIK3IP1, PILRA, PILRB, PINLYP, PKD1, PKD2, PKLR, PLA2G10, PLA2G15, PLA2G1B, PLA2G2A, PLA2G4A, PLA2G7, PLAT, PLAU, PLAUR, PLB1, PLCB2, PLG, PLSCR3, PLTP, PLXDC1, PLXDC2, PLXNA4, PLXNB2, PLXNB3, PM20D1, PMVK, PNLIP, PNLIPRP1, PNLIPRP2, PNMA1, PODXL, PODXL2, POF1B, POLR2F, POMC, POSTN, PPBP, PPP1R12A, PPP2R5A, PPP3R1, PPY, PRAP1, PRCP, PRDX5, PRG2, PRG3, PRKRA, PRL, PRND, PRRT3, PRSS2, PRSS27, PRSS53, PRSS8, PRTFDC1, PRTG, PRTN3, PSAP, PSAPL1, PSCA, PSG1, PSIP1, PSPN, PTGDS, PTH1R, PTN, PTPRB, PTPRC, PTPRF, PTPRH, PTPRK, PTPRM, PTPRN2, PTPRR, PTPRS, PTPRZ1, PTRHD1, PTX3, PVALB, PVR, PYY, PZP, QPCT, QSOX1, RAB27B, RABEP1, RAP1A, RBKS, RBM17, RBPMS2, RECK, REEP4, REG1A, REG1B, REG4, RELT, REN, RET, RETN, RGCC, RGMA, RGMB, RGS10, RILPL2, RNASE6, RNASET2, ROBO1, ROBO2, ROBO4, ROR1, RRM2, RSPO1, RSPO3, RTN4IP1, RWDD1, S100A12, S100A14, S100A16, S100A4, S100P, SAT2, SBSN, SCARA5, SCARF1, SCARF2, SCG2, SCG3, SCGB1A1, SCGB3A1, SCGB3A2, SCGN, SCLY, SCPEP1, SCRN1, SCT, SDC1, SDC4, SDHB, SDK2, SELE, SELL, SELP, SELPLG, SEMA3F, SEMA3G, SEMA4C, SEMA4D, SEMA7A, SEPTIN3, SEPTIN8, SERPINA11, SERPINA6, SERPINE1, SERPINE2, SERPINH1, SERPINI2, SEZ6, SEZ6L, SEZ6L2, SFRP1, SFTPA2, SFTPD, SH2B3, SH2D1A, SH3BP1, SHBG, SHISA5, SHPK, SIAE, SIGLEC1, SIGLEC10, SIGLEC5, SIGLEC6, SIGLEC7, SIGLEC8, SIGLEC9, SIRPA, SIRPB1, SIT1, SKAP1, SKAP2, SLAMF1, SLAMF6, SLAMF7, SLAMF8, SLC16A1, SLC39A5, SLC4A1, SLC51B, SLITRK1, SLITRK2, SLITRK6, SMAD3, SMAD5, SMOC1, SMOC2, SMPDL3A, SMTN, SNAP23, SNAP25, SNAP29, SNCG, SNED1, SNX15, SOD2, SOD3, SORCS2, SORT1, SOST, SPARC, SPARCL1, SPINK1, SPINK2, SPINK5, SPINK8, SPINT1, SPINT2, SPOCK1, SPON1, SPP1, SPRR3, SPRY2, SRC, SRPK2, SRPX, SSC4D, SSC5D, SSNA1, ST3GAL1, ST6GAL1, STAB2, STAT2, STC1, STC2, STIP1, STX3, STX4, SULT1A1, SULT2A1, SUOX, SUSD1, SUSD2, SUSD5, SYTL4, TACSTD2, TAFA5, TALDO1, TBC1D5, TBL1X, TCL1A, TCN1, TCN2, TCTN3, TEK, TFF1, TFF2, TFF3, TFPI2, TFRC, TG, TGFA, TGFB1, TGFBR2, TGFBR3, TGM2, TGOLN2, THBD, THBS2, THBS4, THPO, THSD1, THY1, TIA1, TIE1, TIGIT, TIMD4, TIMP3, TINAGL1, TLR3, TLR4, TMCO5A, TMEM25, TMPRSS15, TMPRSS5, TMSB10, TNFRSF10A, TNFRSF10B, TNFRSF10C, TNFRSF11A, TNFRSF11B, TNFRSF12A, TNFRSF13B, TNFRSF13C, TNFRSF14, TNFRSF17, TNFRSF19, TNFRSF1A, TNFRSF1B, TNFRSF21, TNFRSF4, TNFRSF6B, TNFRSF8, TNFRSF9, TNFSF10, TNFSF11, TNFSF12, TNFSF13, TNFSF14, TNFSF8, TNIP1, TNR, TNXB, TOP1, TOP2B, TP53, TP53BP1, TP53I3, TPMT, TPP1, TPSAB1, TREH, TREML1, TREML2, TRIAP1, TSC22D1, TSHB, TSPAN8, TST, TTR, TXNDC15, TXNDC5, TXNDC9, TXNRD1, TYMP, TYRO3, UBE2L6, ULBP2, UMOD, USP8, UXS1, VAMP5, VASN, VCAM1, VCAN, VEGFA, VEGFB, VEGFC, VEGFD, VIT, VMO1, VNN2, VPS28, VSIG10, VSIG2, VSIG4, VSIR, VTA1, VTCN1, VWC2, VWF, WARS1, WASL, WFDC2, WFIKKN1, WIF1, XCL1, XPNPEP2, YAP1, YOD1, ZBTB16, ZP3

Column: media-1.xlsx-ST3-Supplementary_Table_3_Mendelian_Randomization_of_UKB-PPP_Proteins_on_T1D
Genes (1822): A1BG, AAMDC, AARSD1, ABHD14B, ABO, ACAA1, ACADSB, ACAN, ACE, ACE2, ACHE, ACOT13, ACP5, ACP6, ACRBP, ACVRL1, ACY1, ACY3, ACYP1, ADA, ADA2, ADAM12, ADAM15, ADAM22, ADAM23, ADAM8, ADAM9, ADAMTS13, ADAMTS15, ADAMTS16, ADAMTS8, ADAMTSL2, ADAMTSL4, ADAMTSL5, ADD1, ADGRB3, ADGRD1, ADGRE1, ADGRE2, ADGRE5, ADGRF5, ADGRG1, ADGRG2, ADH1B, ADH4, ADIPOQ, ADM, AFM, AFP, AGER, AGR2, AGR3, AGRN, AGRP, AGT, AGXT, AHNAK2, AHSG, AHSP, AIF1, AIF1L, AKR1B1, AKR7L, AKT1S1, AKT2, ALCAM, ALDH1A1, ALDH5A1, ALPI, ALPP, AMBP, AMIGO2, AMN, AMOT, AMPD3, AMY2A, AMY2B, ANG, ANGPT1, ANGPT2, ANGPTL1, ANGPTL2, ANGPTL3, ANGPTL4, ANGPTL7, ANKMY2, ANPEP, ANXA2, ANXA3, ANXA5, AOC1, AOC3, AP1G2, APBB1IP, APCS, APEX1, APLP1, APOA1, APOA2, APOBR, APOC1, APOD, APOE, APOF, APOH, APOL1, APOM, APP, APPL2, APRT, ARB2A, AREG, ARG1, ARG2, ARHGAP1, ARHGEF10, ARHGEF5, ARL2BP, ARSA, ARSB, ART3, ART5, ASAH1, ASAH2, ASGR1, ASGR2, ASPN, ASPSCR1, ASRGL1, ASS1, ATG4A, ATOX1, ATP5IF1, ATRAID, ATRN, ATXN10, ATXN3, AXL, AZU1, B2M, B3GNT7, B4GALT1, B4GAT1, BAG3, BAIAP2, BANK1, BCAM, BCAN, BCAT1, BCHE, BCL2L11, BCL2L15, BDNF, BECN1, BGLAP, BGN, BID, BIN2, BIRC2, BLMH, BLNK, BLVRB, BMP10, BMP4, BMP6, BMPER, BOC, BOLA1, BOLA2, BPIFA2, BPIFB1, BPIFB2, BRAP, BRDT, BRK1, BRSK2, BSG, BST1, BST2, BTC, BTD, BTN2A1, BTN3A2, C19orf12, C1QA, C1QL2, C1QTNF1, C1QTNF5, C1QTNF9, C1R, C1RL, C1S, C1orf116, C1orf56, C2, C3, C4BPB, C5, C6orf58, C7, C8B, C9, C9orf40, CA1, CA11, CA12, CA13, CA14, CA3, CA4, CA5A, CA6, CA9, CABP2, CACNB3, CACYBP, CALCA, CALCB, CALCOCO1, CALCOCO2, CAMKK1, CANT1, CAPG, CAPS, CARHSP1, CASP10, CASP2, CASP3, CASP7, CASP8, CAT, CBLIF, CBLN4, CCDC50, CCDC80, CCER2, CCL11, CCL13, CCL14, CCL15, CCL16, CCL17, CCL18, CCL19, CCL2, CCL20, CCL21, CCL22, CCL23, CCL24, CCL25, CCL26, CCL27, CCL28, CCL3, CCL4, CCL5, CCL7, CCL8, CCN1, CCN2, CCN3, CCN4, CCN5, CD101, CD109, CD14, CD160, CD163, CD164, CD177, CD1C, CD200, CD200R1, CD207, CD209, CD22, CD226, CD244, CD248, CD27, CD274, CD276, CD28, CD2AP, CD300A, CD300C, CD300E, CD300LF, CD300LG, CD302, CD33, CD34, CD36, CD38, CD4, CD40, CD40LG, CD46, CD48, CD5, CD55, CD58, CD59, CD5L, CD6, CD63, CD69, CD7, CD70, CD72, CD74, CD79B, CD80, CD83, CD84, CD86, CD8A, CD93, CD99, CD99L2, CDA, CDC37, CDCP1, CDH1, CDH15, CDH17, CDH2, CDH3, CDH5, CDH6, CDHR1, CDHR2, CDHR5, CDKN1A, CDKN2D, CDNF, CDON, CDSN, CEACAM1, CEACAM16, CEACAM19, CEACAM20, CEACAM21, CEACAM5, CEACAM6, CEACAM8, CELA2A, CELA3A, CELSR2, CEMIP2, CEP20, CEP43, CEP85, CERT1, CES1, CES3, CETN2, CETN3, CFB, CFC1, CFD, CFH, CFHR2, CFHR4, CFHR5, CFI, CFP, CGREF1, CHAC2, CHAD, CHCHD10, CHGA, CHGB, CHI3L1, CHIT1, CHL1, CHLSN, CHMP1A, CHMP6, CHRDL1, CHRDL2, CIAPIN1, CILP, CIRBP, CKAP4, CKB, CLC, CLEC10A, CLEC11A, CLEC12A, CLEC14A, CLEC1A, CLEC1B, CLEC3B, CLEC4A, CLEC4C, CLEC4D, CLEC4G, CLEC4M, CLEC5A, CLEC6A, CLEC7A, CLGN, CLIP2, CLMP, CLPS, CLSTN2, CLSTN3, CLU, CLUL1, CMC1, CNDP1, CNP, CNPY4, CNTN1, CNTN2, CNTN3, CNTN4, CNTN5, CNTNAP2, COCH, COL15A1, COL18A1, COL1A1, COL24A1, COL28A1, COL2A1, COL4A1, COL5A1, COL6A3, COL9A1, COLEC12, COMMD1, COMP, COMT, COQ7, CPA1, CPA2, CPA4, CPB1, CPB2, CPE, CPM, CPOX, CPPED1, CPQ, CPVL, CPXM1, CPXM2, CR1, CR2, CRACR2A, CRADD, CREG1, CRELD1, CRELD2, CRH, CRHBP, CRIM1, CRIP2, CRIPTO, CRISP2, CRISP3, CRLF1, CRNN, CRTAC1, CRTAM, CRYBB1, CRYBB2, CRYGD, CRYZL1, CSF1, CSF1R, CSF2, CSF2RB, CSF3, CSF3R, CSNK2A1, CSPG4, CST1, CST3, CST5, CST6, CST7, CSTB, CTBS, CTF1, CTHRC1, CTRB1, CTRC, CTRL, CTSB, CTSC, CTSD, CTSE, CTSF, CTSH, CTSL, CTSO, CTSS, CTSV, CTSZ, CUZD1, CX3CL1, CXADR, CXCL1, CXCL10, CXCL11, CXCL12, CXCL13, CXCL14, CXCL16, CXCL17, CXCL3, CXCL5, CXCL6, CXCL9, CYB5R2, CYTL1, DAAM1, DAG1, DAPK2, DARS1, DBH, DBI, DBNL, DCBLD2, DCTPP1, DCXR, DDAH1, DDC, DDHD2, DDR1, DECR1, DEFA1, DEFB104A, DEFB4A, DFFA, DIPK2B, DKK1, DKK3, DKK4, DKKL1, DLK1, DLL1, DMP1, DNAJA4, DNAJB1, DNAJB14, DNAJB6, DNAJC21, DNAJC6, DNER, DNM1, DNM3, DNMBP, DNPEP, DNPH1, DOCK9, DOK2, DPEP1, DPEP2, DPP10, DPP4, DPP6, DPP7, DPT, DPY30, DRAXIN, DRC8, DSC2, DSCAM, DSG2, DSG3, DSG4, DTD1, DTX3, DTYMK, DUSP29, DUT, DXO, DYNC1H1, DYNLT1, DYNLT3, EBAG9, ECE1, ECHDC3, ECHS1, ECM1, EDA2R, EDAR, EDIL3, EEF1D, EFCAB14, EFEMP1, EFHD1, EFNA1, EFNA4, EGF, EGFL7, EGFLAM, EGFR, EGLN1, EHBP1, EHD3, EIF2AK3, EIF4B, EIF4E, EIF4G1, ELAC1, ELN, ENDOU, ENG, ENO1, ENO2, ENO3, ENPP2, ENPP5, ENPP6, ENPP7, ENTPD2, ENTPD5, ENTPD6, ENTR1, EPCAM, EPHA1, EPHA2, EPHA4, EPHB4, EPHB6, EPHX2, EPO, EPPK1, EPS8L2, ERBB2, ERBB3, ERBB4, EREG, ERI1, ERMAP, ERN1, ERP29, ERP44, ESAM, ESM1, ESYT2, EXTL1, EZR, F10, F11, F11R, F12, F13B, F2, F2R, F3, F7, FABP2, FABP3, FABP4, FABP6, FABP9, FADD, FAM13A, FAM171B, FAM20A, FAM3B, FAM3C, FAM3D, FAP, FAS, FASLG, FBLN2, FBP1, FCAMR, FCAR, FCER1A, FCER2, FCGR2A, FCGR2B, FCGR3B, FCN1, FCN2, FCRL1, FCRL2, FCRL3, FCRL5, FCRL6, FCRLB, FETUB, FGA, FGF19, FGF2, FGF21, FGF23, FGF5, FGFBP1, FGFBP2, FGFBP3, FGFR2, FGFR4, FGL1, FHIT, FIS1, FKBP14, FKBP1B, FKBP4, FKBP5, FKBPL, FLRT2, FLT1, FLT3, FLT3LG, FLT4, FN1, FNDC1, FOLH1, FOLR1, FOLR2, FOLR3, FOXO1, FRZB, FSHB, FST, FSTL1, FSTL3, FTCD, FUCA1, FUOM, FURIN, FUT8, FXN, FXYD5, FYB1, GADD45GIP1, GAL, GALNT10, GALNT2, GALNT3, GALNT5, GALNT7, GAS6, GASK1A, GAST, GATD3, GBP1, GBP2, GC, GCC1, GCG, GCHFR, GCNT1, GDF15, GDF2, GDNF, GFAP, GFRA1, GFRA2, GFRA3, GFRAL, GGACT, GGCT, GGH, GGT1, GGT5, GHR, GHRL, GIMAP7, GIMAP8, GIP, GIPC2, GIPC3, GIT1, GKN1, GLA, GLB1, GLO1, GLRX, GLRX5, GM2A, GMFG, GMPR, GMPR2, GNAS, GNE, GNLY, GNPDA1, GNPDA2, GOLGA3, GOLM2, GOPC, GORASP2, GOT1, GP1BA, GP1BB, GP2, GP5, GP6, GPA33, GPC1, GPC5, GPHA2, GPI, GPIHBP1, GPNMB, GPR15LG, GPR37, GPRC5C, GRAP2, GRHPR, GRIK2, GRN, GRP, GRPEL1, GSN, GSR, GSTA1, GSTA3, GSTT2B, GUCA2A, GUSB, GYS1, GZMA, GZMB, GZMH, HAGH, HAO1, HAVCR1, HAVCR2, HBEGF, HBQ1, HBZ, HCLS1, HDDC2, HEG1, HEPACAM2, HEPH, HEXIM1, HGF, HGFAC, HHEX, HJV, HLA-A, HLA-DRA, HLA-E, HMBS, HMCN2, HMOX1, HMOX2, HNMT, HPGDS, HPSE, HRC, HRG, HS1BP3, HS3ST3B1, HS6ST1, HSBP1, HSD11B1, HSD17B14, HSDL2, HSPA1A, HSPB1, HSPB6, HSPG2, HYAL1, HYOU1, ICAM1, ICAM2, ICAM3, ICAM4, ICAM5, ICOSLG, IDI2, IDS, IDUA, IFI30, IFIT3, IFNAR1, IFNGR1, IFNGR2, IFNL1, IFNLR1, IGDCC4, IGF1R, IGF2R, IGFBP2, IGFBP3, IGFBP6, IGFBP7, IGFBPL1, IGSF21, IGSF3, IGSF8, IGSF9, IKZF2, IL10, IL10RB, IL12A, IL12B, IL12RB1, IL15, IL15RA, IL17C, IL17D, IL17F, IL17RA, IL17RB, IL18, IL18BP, IL18R1, IL18RAP, IL19, IL1R1, IL1R2, IL1RAP, IL1RN, IL22, IL22RA1, IL2RA, IL31RA, IL32, IL33R, IL36R, IL3RA, IL4R, IL5RA, IL6R, IL6ST, IL7, IL7R, IMPA1, INHBB, INHBC, INPP1, INSL3, INSL4, INSL5, INSR, IPCEF1, ISLR2, ISM1, IST1, ITGA11, ITGA2, ITGA5, ITGA6, ITGAL, ITGAM, ITGAV, ITGB1, ITGB1BP2, ITGB2, ITGB5, ITGB6, ITGB7, ITGBL1, ITIH3, ITIH4, ITM2A, ITPA, ITPR1, JAM2, JAM3, JCHAIN, KAZALD1, KDM3A, KDR, KEL, KHK, KIAA0319, KIF22, KIR2DL2, KIR2DL3, KIR2DS4, KIR3DL1, KIRREL2, KIT, KITLG, KLB, KLK1, KLK10, KLK11, KLK12, KLK13, KLK14, KLK15, KLK4, KLK6, KLK7, KLK8, KLKB1, KLRB1, KLRD1, KLRF1, KLRK1, KRT18, KRT19, KRT5, KYAT1, KYNU, L1CAM, L3HYPDH, LACRT, LACTB2, LAG3, LAIR1, LAIR2, LAMA4, LAMB1, LAMP1, LAMP3, LAT, LAYN, LBP, LBR, LCAT, LCN15, LCN2, LCP1, LDLR, LDLRAP1, LECT2, LEFTY2, LEPR, LGALS1, LGALS3, LGALS3BP, LGALS4, LGALS8, LGALS9, LGMN, LHB, LHPP, LIFR, LILRA2, LILRA3, LILRA5, LILRA6, LILRB1, LILRB2, LILRB4, LILRB5, LIPF, LMNB1, LMNB2, LONP1, LPA, LPL, LPO, LRCH4, LRG1, LRIG1, LRP1, LRP11, LRPAP1, LRRC25, LRRC37A2, LRRC38, LRRN1, LRTM2, LSP1, LTA, LTB, LTBP2, LTBP3, LTBR, LUZP2, LXN, LY6D, LY75, LY9, LY96, LYN, LYPD3, LYPD8, LYSMD3, LYVE1, LYZL2, LZTFL1, MAD1L1, MAMDC2, MAMDC4, MAN1A2, MAN2B2, MANF, MANSC1, MANSC4, MAP2, MAP2K1, MARCO, MARS1, MASP1, MATN2, MATN3, MAX, MB, MBL2, MCAM, MCEMP1, MCFD2, MDGA1, MDK, MECR, MEGF10, MEGF11, MEGF9, MELTF, MEP1A, MEP1B, MEPE, MERTK, MET, METAP1D, METAP2, MFAP4, MFAP5, MFGE8, MGLL, MGMT, MIA, MILR1, MINDY1, MINK1, MLN, MME, MMP1, MMP10, MMP12, MMP3, MMP7, MMP8, MMP9, MOCS2, MOG, MPI, MPIG6B, MPO, MRC1, MRI1, MRPL58, MSLN, MSMB, MSR1, MST1, MSTN, MTHFSD, MTIF3, MTSS2, MTUS1, MUC13, MUC16, MUC2, MXRA8, MYBPC1, MYDGF, MYH9, MYL3, MYOC, MYOM3, MZB1, NAA80, NAAA, NADK, NAGA, NAGK, NAGPA, NAP1L4, NAPRT, NBL1, NBN, NCAM1, NCAM2, NCAN, NCF2, NCR1, NCR3LG1, NCS1, NECTIN2, NECTIN4, NEDD4L, NELL1, NELL2, NFASC, NFATC1, NFE2, NFU1, NHERF1, NHERF2, NHLRC3, NID1, NID2, NME3, NMI, NMNAT1, NOMO1, NOS1, NOTCH1, NOTCH2, NOTCH3, NPC2, NPDC1, NPHS1, NPL, NPPB, NPTX1, NPTX2, NPTXR, NPY, NRCAM, NRGN, NRP1, NRP2, NSFL1C, NT5C, NT5C1A, NT5C3A, NT5E, NTF3, NTRK2, NTRK3, NUB1, NUCB2, NUDT16, NUDT2, NUDT5, NUMB, NXPH3, OBP2B, ODAM, OGFR, OGN, OLFM4, OLR1, OMD, OMG, OPLAH, OPTC, ORM1, OSCAR, OSM, OSMR, OXCT1, OXT, P4HB, PACS2, PADI4, PAEP, PAFAH1B3, PAG1, PALM, PALM2AKAP2, PAM, PAMR1, PAPPA, PARK7, PAXX, PCBD1, PCDH1, PCDH12, PCDH17, PCDH7, PCDH9, PCDHB15, PCSK9, PDCD1, PDCD1LG2, PDCD5, PDCD6, PDE5A, PDGFA, PDGFB, PDGFC, PDGFRA, PDGFRB, PDIA4, PDIA5, PDLIM5, PDLIM7, PDZD2, PDZK1, PEAR1, PEBP1, PECAM1, PECR, PENK, PEPD, PER3, PF4, PFKFB2, PGA4, PGD, PGF, PGLYRP1, PGLYRP2, PGLYRP4, PGR, PHOSPHO1, PHYKPL, PI16, PI3, PIBF1, PIGR, PIK3AP1, PIK3IP1, PILRA, PILRB, PINLYP, PKD1, PKD2, PKLR, PKN3, PLA2G10, PLA2G15, PLA2G1B, PLA2G2A, PLA2G4A, PLA2G7, PLAT, PLAU, PLAUR, PLB1, PLCB2, PLG, PLTP, PLXDC1, PLXDC2, PLXNA4, PLXNB2, PLXNB3, PM20D1, PMM2, PMVK, PNLIP, PNLIPRP1, PNLIPRP2, PNMA1, PODXL, PODXL2, POF1B, POMC, PON1, PON2, PON3, POSTN, PPBP, PPCDC, PPIB, PPL, PPM1F, PPP1R12A, PPP1R14A, PPP1R2, PPP3R1, PPY, PRAP1, PRCP, PRELP, PRG2, PRG3, PRKAR1A, PRKAR2A, PRKG1, PRKRA, PRL, PRND, PROC, PROK1, PROS1, PRR4, PRRT3, PRSS2, PRSS22, PRSS27, PRSS53, PRSS8, PRTG, PRTN3, PSAP, PSAPL1, PSCA, PSG1, PSIP1, PSMG3, PSMG4, PSPN, PSRC1, PTGDS, PTGR1, PTH, PTH1R, PTN, PTPRB, PTPRC, PTPRF, PTPRH, PTPRK, PTPRM, PTPRN2, PTPRS, PTPRZ1, PTRHD1, PTS, PTX3, PVALB, PVR, PXDNL, PXN, PYDC1, PYY, PZP, QPCT, QSOX1, RAB27B, RAB44, RAB6A, RABEPK, RARRES1, RARRES2, RASSF2, RBKS, RBP2, RBP5, RBP7, RBPMS2, RECK, REEP4, REG1A, REG1B, REG3A, REG3G, REG4, RELT, REN, RET, RETN, RGCC, RGMA, RGMB, RIDA, RIGI, RILP, RILPL2, RLN2, RNASE1, RNASE10, RNASE3, RNASE4, RNASE6, RNASEH2A, RNASET2, RNF149, RNF43, RNF5, ROBO1, ROBO2, ROBO4, ROR1, RRM2, RRM2B, RSPO1, RSPO3, RTBDN, RTN4IP1, RTN4R, S100A12, S100A13, S100A14, S100A16, S100A3, S100A4, S100P, SAA4, SAMD9L, SBSN, SCAMP3, SCARA5, SCARB2, SCARF1, SCARF2, SCG2, SCG3, SCGB1A1, SCGB3A1, SCGB3A2, SCGN, SCLY, SCN4B, SCPEP1, SCRN1, SDC1, SDC4, SDCCAG8, SDHB, SDK2, SEC31A, SELE, SELENOP, SELL, SELP, SELPLG, SEMA3F, SEMA3G, SEMA4C, SEMA4D, SEMA7A, SEPTIN3, SEPTIN8, SERPINA1, SERPINA11, SERPINA12, SERPINA3, SERPINA4, SERPINA5, SERPINA6, SERPINA9, SERPINB1, SERPINB6, SERPINB8, SERPINB9, SERPINC1, SERPIND1, SERPINE1, SERPINE2, SERPINF1, SERPINF2, SERPING1, SERPINH1, SERPINI1, SERPINI2, SESTD1, SETMAR, SEZ6L, SEZ6L2, SF3B4, SFRP1, SFRP4, SFTPA1, SFTPA2, SFTPD, SGSH, SH2B3, SH2D1A, SH3BP1, SHBG, SHISA5, SHMT1, SIAE, SIGLEC1, SIGLEC10, SIGLEC5, SIGLEC6, SIGLEC7, SIGLEC8, SIGLEC9, SIL1, SIRPA, SIRPB1, SIRT2, SIT1, SKAP1, SKAP2, SLAMF1, SLAMF6, SLAMF7, SLAMF8, SLC16A1, SLC27A4, SLC39A14, SLC39A5, SLC51B, SLITRK1, SLITRK2, SLITRK6, SLURP1, SMAD1, SMAD3, SMAD5, SMOC1, SMOC2, SMPD1, SMPDL3A, SMTN, SNAP23, SNAP25, SNAP29, SNCA, SNCG, SNED1, SNX15, SNX9, SOD2, SOD3, SORCS2, SORD, SORT1, SOST, SPAG1, SPARC, SPARCL1, SPESP1, SPINK1, SPINK2, SPINK4, SPINK5, SPINT1, SPINT2, SPOCK1, SPON1, SPON2, SPP1, SPRR3, SPRY2, SRPK2, SRPX, SSC4D, SSC5D, SSNA1, ST3GAL1, ST6GAL1, STAB2, STAMBP, STAT2, STAU1, STC1, STC2, STK11, STK4, STX7, STX8, SULT1A1, SULT2A1, SUMF2, SUOX, SUSD1, SUSD2, SUSD4, SUSD5, SWAP70, SYAP1, TACC3, TACSTD2, TAFA5, TALDO1, TAX1BP1, TBC1D23, TBCA, TBCB, TBCC, TBL1X, TCL1A, TCN1, TCN2, TCTN3, TDP1, TDRKH, TEK, TEX101, TF, TFF1, TFF2, TFF3, TFPI, TFPI2, TFRC, TG, TGFA, TGFB1, TGFBI, TGFBR2, TGFBR3, TGM2, TGOLN2, THBD, THBS2, THBS4, THPO, THTPA, THY1, TIE1, TIMD4, TIMM10, TIMP1, TIMP2, TIMP3, TIMP4, TINAGL1, TIPE2, TLR1, TLR3, TLR4, TMEM106A, TMEM132A, TMEM25, TMPRSS11D, TMPRSS15, TMPRSS5, TMSB10, TNC, TNFAIP2, TNFRSF10A, TNFRSF10B, TNFRSF10C, TNFRSF11A, TNFRSF11B, TNFRSF12A, TNFRSF13B, TNFRSF13C, TNFRSF14, TNFRSF17, TNFRSF19, TNFRSF1A, TNFRSF1B, TNFRSF21, TNFRSF4, TNFRSF6B, TNFRSF8, TNFRSF9, TNFSF10, TNFSF11, TNFSF12, TNFSF13, TNFSF13B, TNFSF14, TNFSF8, TNIP1, TNN, TNR, TNXB, TOMM20, TOP1, TOP2B, TOR1AIP1, TP53BP1, TP53I3, TPD52L2, TPK1, TPMT, TPP1, TPSAB1, TPSD1, TRAF2, TREH, TREM2, TREML1, TREML2, TRIAP1, TRIM5, TRIM58, TSC22D1, TSHB, TSPAN1, TSPAN8, TSPYL1, TST, TTR, TXNDC15, TXNDC5, TXNRD1, TYMP, TYRO3, TYRP1, UBAC1, UBE2L6, UBXN1, ULBP2, UMOD, UPB1, UROD, UROS, USO1, USP8, UXS1, VASH1, VASN, VAT1, VCAM1, VCAN, VEGFA, VEGFB, VEGFC, VEGFD, VIT, VMO1, VNN1, VNN2, VSIG10, VSIG10L, VSIG2, VSIG4, VSIR, VSNL1, VSTM1, VSTM2L, VTA1, VTI1A, VWA1, VWC2, VWC2L, VWF, WARS1, WAS, WASHC3, WFDC1, WFDC12, WFDC2, WFIKKN1, WFIKKN2, WIF1, WNT9A, XCL1, XPNPEP2, YAP1, YARS1, YES1, ZBP1, ZBTB16, ZFYVE19, ZNRD2, ZNRF4, ZP3

Column: media-1.xlsx-ST4-Supplementary_Table_4_Pleiotropy_Measurements_in_T1D_Causal_Protein_Instruments_Using_Egger_s_Intercept; media-1.xlsx-ST6-Supplementary_Table_6_Leave-One-Out_Analysis_of_T1D_Causal_Proteins
Genes (23): ALPI, APBB1IP, APOA1, APOC1, C7, CASP8, CCN3, CPA1, DXO, HLA-DRA, IDUA, IL6R, KLK1, LGMN, LRPAP1, OSMR, PCDH12, PNLIPRP1, PRSS2, PRSS27, SPAG1, TGFA, TRIM5

Column: media-1.xlsx-ST5-Supplementary_Table_5_MR-PRESSO_Outlier-Correction_for_T1D_Causal_Proteins
Genes (9): CPA1, DXO, HLA-DRA, KLK1, OSMR, PNLIPRP1, PRSS2, PRSS27, TGFA

Column: media-1.xlsx-ST7-Supplementary_Table_7_Mendelian_Randomization_of_T1D_Causal_Protein_cis-QTLs_with_T1D; media-1.xlsx-ST11-Supplementary_Table_11_Colocalized_pQTLs_with_GTEx_Single-Tissue_eQTLs_for_T1D_Causal_Proteins
Genes (22): APBB1IP, APOA1, APOC1, C7, CASP8, CCN3, CPA1, DXO, HLA-DRA, IDUA, IL6R, KLK1, LGMN, LRPAP1, OSMR, PCDH12, PNLIPRP1, PRSS2, PRSS27, SPAG1, TGFA, TRIM5

Column: media-1.xlsx-ST8-Supplementary_Table_8_Significant_Cell_Type_Enrichments_in_T1D_Causal_Proteins
Genes (10): C7, CPA1, HLA-DRA, KLK1, OSMR, PCDH12, PNLIPRP1, PRSS2, SPAG1, TGFA

Column: media-1.xlsx-ST9-Unnamed_2
Genes (5): CPA1, HLA-DRA, PNLIPRP1, PRSS2, TGFA

Column: media-1.xlsx-ST10-Supplementary_Table_10_Mendelian_Randomization_of_T1D_Causal_Proteins_on_T1D_with_Cell_Type-Stratified_Instruments
Genes (22): ALPI, APBB1IP, APOA1, APOC1, C7, CASP8, CCN3, CPA1, DXO, HLA-DRA, IDUA, IL6R, KLK1, LGMN, LRPAP1, OSMR, PCDH12, PNLIPRP1, PRSS2, PRSS27, SPAG1, TRIM5

Column: media-1.xlsx-ST12-Supplementary_Table_12_Mendelian_Randomization_of_GTEx_Tissue-Specific_Gene_Expression_for_23_Causal_Proteins_with_T1D
Genes (21): APBB1IP, APOA1, APOC1, C7, CASP8, CCN3, CPA1, DXO, HLA-DRA, IL6R, KLK1, LGMN, LRPAP1, OSMR, PCDH12, PNLIPRP1, PRSS2, PRSS27, SPAG1, TGFA, TRIM5
